Source: Rummagene, which extracts columns of genes from supplementary tables. Genes are given as human symbols even where the study used another organism, and not in the table's order.

Genes (16): BCL2 BIRC5 CCND1 CDH1 CDH2 FLT1 GSK3B IL6 JAK2 MAPK1 MYC PDPK1 SRC STAT3 VEGFA VIM
Column: 41419_2021_3844_MOESM4_ESM.xlsx-Sheet1-Unnamed_16
Caption: the resistance index (RI) of A549/GR and PC-9/GR cells were 54.06 and 43.68 (Fig. **1**)  Supplemental Table 1

Paper: PMC8166856
